Paper: PMC9513135
Source: Rummagene, which extracts columns of genes from supplementary tables. Genes are given as human symbols even where the study used another organism, and not in the table's order.

Column: Table_4.xlsx-GSE70630-gene
Caption: including malignant cells, Mono/Macro, and other cells (mainly oligodendrocyte) ( Supplementary Figure 9 , **Supplementary Table 4**)  Click here for additional data file
Genes (49): A2M, ALDOC, APOE, BBOX1, BOC, C1QB, C1QC, CD24, CD74, CH25H, CLDN11, CLU, CLVS1, CRYAB, CSRP1, CXADR, DKK3, DLL3, EGFR, ENPP2, ERMN, FABP7, GPR17, GRIA1, HLA-DRA, KLK6, KLRC2, LAPTM5, LMF1, LMO3, MAG, MBP, MLC1, MT1X, MTHFD2, PLLP, PLPPR1, PTGDS, RGS1, SNX22, SOX4, SPARCL1, SRGN, SSTR2, TMEM144, TRIM9, TSPYL2, TYROBP, VSTM2A

Column: Table_1.xlsx-Sheet1-Genes
Caption: values and connectivity (within (Kwithin) and outside (Kout) of a module) were summarized in **Supplementary Table 1**  Click here for additional data file
Genes (97): ABI3, ADORA3, ALOX5AP, ARHGAP11A, ARHGAP15, AURKA, AURKB, BTK, C1QA, C1QB, C1QC, C3AR1, CASP5, CCL18, CCL23, CCNB2, CCR1, CD2, CD300A, CD300C, CD300LF, CD33, CD84, CD86, CDC20, CDCA5, CDCA8, CENPE, CSF2RA, CTSS, DAPP1, E2F2, EBI3, ESPL1, EXO1, FBXO5, FCER1G, FCGR1A, FOLR2, FPR1, GPR160, GPR34, GPR65, GPR84, HK3, HLA-DOA, IL10, KCNQ1, KIF11, KIFC1, LILRA2, LILRB2, LILRB4, LMNB1, LRRC25, LY86, LY96, LYZ, MCM10, MELK, MS4A4A, MS4A6A, MS4A6E, MS4A7, MSR1, NCF2, PIK3AP1, PIK3CG, PLK4, POLQ, PTAFR, PTTG1, RGS18, RNASE2, RNASE6, SAMSN1, SASH3, SERPINA1, SGO2, SIGLEC7, SIGLEC9, SIRPG, SLC2A9, SLC7A7, ST14, TBXAS1, TIPE2, TLR1, TLR7, TNFSF8, TOP2A, TREM2, TRIP13, TYROBP, UBE2C, VAMP8, VSIG4

Column: Table_3.xlsx-GSE131928-gene
Caption: CD8 T cell, and other unclassified cells were identified ( Supplementary Figure 8 ; **Supplementary Table 3**)  Click here for additional data file
Genes (219): ACP5, ADAM8, ADAMDEC1, ADCYAP1R1, ADORA3, AHR, AKAP12, ALAS2, ALOX5AP, ANGPTL4, APOD, AQP1, AQP4, ASIC4, ATP1A2, AXL, B4GALNT1, BEST1, BIRC5, C1QC, C1orf162, CCL2, CCL3L3, CCL4, CCL4L2, CCL5, CCN1, CD163, CD2, CD3D, CD3E, CD52, CDC42EP4, CDK1, CDKN2A, CDKN3, CEBPB, CEBPD, CELF4, CENPF, CFD, CHI3L1, CHI3L2, CHPT1, CLDN11, CLEC4E, CMTM5, COL9A3, COX7A1, COXFA4L3, CSF1R, CTSW, CTSZ, CX3CR1, CXCL14, CXCL2, CXCL3, CXCR4, CYB561A3, CYBA, DAB2, DCX, DLL3, DLX5, DTX3, DUSP2, EDIL3, EDNRB, EFEMP1, EGFR, ELAVL4, ENC1, ERMN, ETV1, FABP5, FABP7, FAM107A, FCGBP, FCGR2B, FGF12, FOLR2, FRZB, FUCA1, GDF15, GJA1, GPC1, GPNMB, GPR17, GPR183, GZMA, HAMP, HBA1, HBA2, HBB, HBD, HBEGF, HILPDA, HLA-DQA1, HLA-DQA2, HLA-DQB2, HLA-DRB5, HOPX, ID4, IFI27, IFI44L, IGFBP2, IGFBP3, IGFBP5, IGFBP7, IL1B, IL32, IL4I1, KCNN3, KIF5A, KLF2, KLF4, LHPP, LILRB4, LSP1, LTB, LTF, LY96, LYZ, MAG, MAP1A, MBP, MDM2, MEF2C, MEIS2, MGP, MGST1, MKI67, MMP9, MOBP, MOG, MT3, MYL9, NDUFA7, NDUFB8, NES, NEU4, NHSL2, NMB, NNAT, NPB, NR4A3, NSG1, NTRK2, NUP107, NUSAP1, OLFML3, OLIG1, OLR1, PBK, PCLAF, PCSK1N, PDGFRA, PIMREG, PLA2G7, PLAAT1, PLD4, PLOD2, PLP1, POSTN, POU3F2, PPP1R14A, PSMA2, PTGDS, PTPRCAP, PTTG1, RAMP2, RASL11B, RNASET2, RPS17, RPS4Y1, RRM2, S100A1, S100A8, SAA1, SCIN, SEMA6D, SFRP4, SIGLEC10, SLC25A37, SLC35E3, SLC40A1, SLN, SLPI, SNRPN, SOX11, SOX4, SOX9, SPOCD1, SRPX, STMN2, STMN4, SYT1, TAGLN3, TCIM, TF, TGFBI, THSD7A, TK1, TMBIM4, TMEM119, TMEM144, TNR, TOP2A, TPPP3, TPSAB1, TPST1, TTYH1, TYMP, UBE2C, UBE2T, UQCR11, USP53, VCAN, VEGFA

Column: Table_5.xlsx-T_accum-Symbol
Caption: in which key genes have been screened and collated by Peng et al. ( **Supplementary Table 5**)  Click here for additional data file
Genes (106): ACAT1, ADSS1, ALDH4A1, AOC2, ATP5F1C, BDH1, BNIP5, BTG2, CAP1, CAPZB, CBLB, CCL1, CD200, CD70, CDK2AP1, CDKN1B, CKS2, COMMD3-BMI1, CRABP2, CST3, CTSD, CYTH3, DGKA, DGKZ, DOK2, E2F8, ECT2, EEA1, EGR2, ENO3, ENTPD1, ETF1, F11R, FOXD1, FYB1, FYN, FZD4, GAA, GAS2, GLS2, GPD2, HIPK2, IL18, IL1R2, IL2RA, IL33R, IRF4, ITIH5, JAK3, JUN, KLRB1, KLRG1, LAG3, LCLAT1, LITAF, LRIG1, LTB, MDH2, MYB, NPTXR, NR4A2, NUSAP1, PDE6D, PFN2, PGLYRP1, POLD4, PON1, PON2, PRKCQ, PTGFRN, PTPN2, RABGAP1L, RASAL1, RBM39, RGS16, RND3, RNF11, ROMO1, RPA2, S100A3, SAT1, SCG2, SEMA4D, SERPINB1, SERPINE2, SKI, SMAD3, STEEP1, TANK, TAP1, TBC1D22A, TBC1D4, TCEAL9, TIE1, TMBIM1, TMEM109, TNFRSF9, TNFSF11, TRIM47, TTC39B, TTN, UBE2T, VAMP5, WNT10B, XDH, ZFPM1

Column: Table_5.xlsx-T_exhaust-Symbol
Caption: in which key genes have been screened and collated by Peng et al. ( **Supplementary Table 5**)  Click here for additional data file
Genes (100): ABCB1, ABI3, ADRB2, ADSS1, ATP5F1D, BANF1, BCKDHB, BIRC5, BRI3BP, BTG1, BUB1B, C1QC, CAMK2N1, CCL3L3, CCL4, CCL5, CD2AP, CD69, CENPA, CENPH, CHIC2, CISD1, CKAP2, CMC1, CPEB1, CTSS, CUEDC1, CYSLTR2, DCAF13, DEDD2, DHX58, DSEL, DUSP1, DUSP26, FAM111A, FKBP4, FLNB, FOSB, GINS4, GPR55, HAUS7, HELLS, HSPA1A, HSPA1B, IFIT1B, IFIT3, IMP4, INSYN2B, INTS12, IPO9, JUN, KIF4A, MACC1, MCM2, MITD1, MRPL18, MRPL19, MRPL34, MRPS5, MTHFD1, MTHFD1L, MTHFD2, MTRES1, NDUFA6, NEK2, NR4A2, NR4A3, NUP58, OXCT1, PDK3, PGAM1, PGD, POU6F1, RFC3, RGS1, RGS16, RGS2, RIOX1, RNF166, RPP30, RTP4, SAMD3, SAR1B, SBDS, SETD6, SFN, SKI, SLC14A1, SPATA20, SPP1, SUCLG2, SYCP2L, TF, TMEM88, TNFAIP3, TNN, TOE1, TRIM15, VPS37B, YEATS4

Column: Table_5.xlsx-T_regulatory-Symbol
Caption: in which key genes have been screened and collated by Peng et al. ( **Supplementary Table 5**)  Click here for additional data file
Genes (100): AKR1C3, ANKRD12, ANKRD55, ANLN, ARHGAP19, ARHGAP20, AURKB, BUB1, BUB1B, CCNA2, CCNB2, CCR6, CCR8, CD200R1, CD80, CD83, CDCA5, CENPH, CEP55, CIP2A, CORO2A, CXCL10, DAPL1, DEPDC1, DUSP4, E2F8, ECM1, ESCO2, FANCD2, FBXO5, FHIP1A, FOXP3, GPR52, GPR83, H2AC7, H2BC15, H2BC3, HMMR, IFITM3, IFNGR1, IGFBP4, IKZF2, IKZF4, IL10, IL18R1, IL1R2, ITGAE, ITGB8, JUN, KIF11, KIF15, KIF18B, KIF20A, KIF2C, KIF4A, LDLRAD4, LRRC32, LY96, MAF, MASTL, MIS18BP1, MKI67, MYO1E, NCAPG, NCAPG2, NEB, NEIL3, NIBAN1, NT5E, NUF2, NUSAP1, PENK, PHLPP1, PLAGL1, PLK1, PRC1, PRR11, PTPRJ, RACGAP1, RLN3, RRAGD, RRM2, RTP4, SAMD9L, SCIN, SGO1, SHCBP1, SKA3, SLC14A1, SLC9A7, SPAG5, SPC25, STIL, STMN1, TNFRSF8, TPX2, TRAT1, TTC39C, WLS, ZSCAN29

Column: Table_5.xlsx-ICB_resist-Symbol
Caption: in which key genes have been screened and collated by Peng et al. ( **Supplementary Table 5**)  Click here for additional data file
Genes (100): ADAM12, ADGRE1, AGPAT4, ALAS2, BAHCC1, CACNG7, CCL3L3, CCR2, CCR5, CD180, CD53, CD74, CD84, CDHR2, CDHR4, CIMAP1C, CLEC12A, CLEC7A, CRLF1, CTSS, CXCL10, CYBB, CYTH4, DEF6, DGLUCY, DPT, EHD3, ERBB3, ETV5, FAM81A, FCER1G, FCGR3A, FCGR3B, FOLR2, FSCN1, FXYD1, FXYD3, GPC6, GXYLT2, HAPLN1, HDAC9, HKDC1, HLA-DQA1, HLA-DQB1, HLA-DRB5, IFI16, IFI44, IL7R, INKA1, IRF4, IRGM, KCNJ13, KCNN4, LGI4, LPAR4, LPIN1, LRP11, LRRC4B, LYZ, MCAM, MDGA2, MEGF10, MGLL, MGRN1, MID1, MLH3, MRO, MS4A7, MTSS2, NR4A2, OAS2, PDE7B, PDE8A, PGBD1, PLD4, PLXNC1, PSMB9, PTPRC, RTP4, SCRG1, SEMA6A, SERPINB2, SLC35F1, SLC7A8, SPP1, SULF2, TCF7L1, TECRL, TGFBI, TMEM59L, TNS2, TP53INP1, TYROBP, UGT8, USP18, USP2, XAF1, XYLT1, ZBP1, ZMIZ1
